Paper: PMC11618686 (part 1 of 12)
Source: Rummagene, which extracts columns of genes from supplementary tables. Genes are given as human symbols even where the study used another organism, and not in the table's order.

Column: 42003_2024_7289_MOESM2_ESM.pdf-1-Antibody
Genes (15): CCR2 CCR6 CD14 CD19 CD244 CD27 CD33 CD4 CD8A CEACAM8 IL2RB KLRG1 NCAM1 SDC1 SELL

Column: 42003_2024_7289_MOESM2_ESM.pdf-2-Unnamed_1
Genes (8): CD14 CD19 CD4 CD8A CEACAM8 IL2RB KLRG1 SELL

Column: 42003_2024_7289_MOESM4_ESM.xlsx-Fig_1c_1_xls-names
Genes (1891): AAK1 ABCC1 ABHD2 ABHD5 ABI3 ABLIM1 ABRACL ABTB1 ACADVL ACBD3 ACIN1 ACOX1 ACSL1 ACSL4 ACSS2 ACTG1 ACTN1 ACTN4 ACTR1A ACTR2 ADA2 ADAM17 ADAM19 ADAM28 ADAM8 ADCY7 ADD1 ADD3 ADGRE2 ADIPOR1 ADISSP ADM ADPGK AFF4 AFTPH AGO3 AGO4 AGTPBP1 AHNAK AIF1 AKAP12 AKAP13 AKAP17A AKAP9 AKNA ALAS1 ALDH2 ALOX5 ALOX5AP ALPK1 ALPL ALS2 AMBRA1 AMD1 AMPD2 ANAPC4 ANGEL2 ANKIB1 ANKLE2 ANKRD12 ANKRD13D ANKRD17 ANKRD28 ANKRD44 ANKRD49 ANP32A ANPEP ANTXR2 ANXA1 ANXA2 ANXA4 ANXA5 ANXA7 AOAH AP1G2 AP1M1 AP1S2 AP2B1 AP2M1 AP3D1 APAF1 APLP2 APMAP APOBEC3G APOL6 APPBP2 APRT AQP9 AQR ARFGEF1 ARGLU1 ARHGAP26 ARHGAP45 ARHGAP9 ARHGEF2 ARHGEF40 ARHGEF6 ARID1A ARID1B ARID2 ARID3A ARID4A ARID4B ARIH2 ARL5A ARL6IP1 ARL6IP6 ARL8A ARMH1 ARPC1B ARPC5 ARRDC1 ASAH1 ASAP1 ASRGL1 ATF2 ATF4 ATF6B ATF7IP ATG3 ATM ATP10D ATP1A1 ATP2A3 ATP2B1 ATP2B4 ATP2C1 ATP5F1D ATP5MC2 ATP5MC3 ATP5MJ ATP5PB ATP5PD ATP6V0A2 ATP6V0B ATP6V0D1 ATP6V1B2 ATP8B4 ATRX ATXN7L3B AZI2 B2M B3GNT2 BACE2 BAG1 BAG5 BASP1 BAZ1A BAZ1B BAZ2A BAZ2B BBX BCAP29 BCL2 BCL2A1 BCL3 BCL6 BDP1 BEST1 BEX3 BEX4 BHLHE40 BICRAL BID BIN2 BIRC3 BIRC6 BLVRB BOD1L1 BPTF BRD10 BRI3 BROX BRWD1 BRWD3 BSDC1 BST1 BTK BTN3A2 BTNL8 C11orf21 C12orf75 C16orf54 C19orf38 C1GALT1 C1orf162 C21orf91 C3AR1 C5AR1 C5AR2 C6orf62 C9orf72 CA8 CAB39 CALCOCO1 CALM2 CALM3 CALR CAMK1D CAMLG CANX CAPG CAPN1 CAPN12 CAPN2 CAPN7 CAPZB CARD16 CARHSP1 CARS2 CASP1 CASP3 CASP4 CASP8AP2 CAST CBFB CBX1 CBX3 CCAR1 CCDC125 CCDC126 CCDC14 CCDC186 CCDC59 CCDC69 CCDC88A CCDC88B CCDC91 CCL4 CCL5 CCM2 CCND2 CCND3 CCNG1 CCNG2 CCNI CCNL2 CCNY CCPG1 CCR2 CCR3 CD14 CD151 CD2 CD200R1 CD244 CD247 CD2AP CD300A CD300E CD302 CD36 CD3D CD3E CD3G CD4 CD52 CD58 CD63 CD69 CD7 CD74 CD79B CD82 CD84 CD86 CD9 CD93 CD99 CDA CDC42EP3 CDC42SE2 CDK12 CDK13 CDK17 CDK6 CDKN2D CDV3 CEACAM3 CEBPA CEBPB CEBPD CELF1 CELF2 CENPC CEP350 CEP63 CERS2 CFD CFL1 CFP CHCHD10 CHD2 CHD4 CHD6 CHD7 CHD8 CHD9 CHMP2A CHMP3 CHPT1 CHST11 CHST15 CIB1 CIMAP1B CIRBP CIRSR CKAP2 CKAP4 CKLF CLC CLEC2B CLEC2D CLEC4E CLEC7A CLIC1 CLINT1 CLIP1 CLK1 CLK4 CLSTN1 CLU CMC1 CMTM2 CMTM3 CMTM7 CNOT2 CNOT4 CNOT6 CNOT6L CNPY3 CNR2 CNST CNTRL COP1 COPA COPB1 COPS9 CORO1C COTL1 COX14 COX4I1 COX5B COX6B1 CPA3 CPD CPNE3 CPPED1 CPQ CPVL CR1 CRBN CREB5 CREBBP CSDE1 CSF1 CSF1R CSF2RB CSF3R CSGALNACT2 CSNK1G3 CSRNP1 CST3 CST7 CSTA CSTB CTBP2 CTDSP1 CTDSP2 CTNNB1 CTNNBL1 CTR9 CTSA CTSB CTSC CTSD CTSH CTSS CTSW CTSZ CUX1 CWC22 CWF19L2 CX3CR1 CXCL16 CXCL8 CXCR1 CXCR2 CXCR4 CYB5R4 CYBB CYFIP2 CYLD CYP4F3 CYRIA CYRIB CYSTM1 CYTH1 CYTH4 CYTIP DACH1 DAPK2 DAPP1 DCAF5 DCAF7 DCP1A DDAH2 DDT DDX17 DDX24 DDX3X DDX5 DDX6 DEF8 DENND1B DENND4B DENND5A DENR DGAT2 DGKD DGKZ DHX15 DHX36 DIAPH1 DIP2A DIS3 DLD DLG1 DLST DMTF1 DMXL2 DNAJA2 DNAJC13 DNAJC2 DNAJC3 DNM2 DNMT1 DNTTIP1 DOCK10 DOCK11 DOK3 DPYD DR1 DSTN DUSP2 DUSP6 DYNC1H1 DYNC1I2 DYNC1LI2 DYNLL1 DYNLRB1 DYNLT1 DYRK1A DYSF ECE1 ECPAS EDEM3 EEF1B2 EEF1D EEF2K EFCAB14 EFHD2 EGR1 EHBP1L1 EID1 EIF1 EIF1B EIF2A EIF2AK1 EIF2B1 EIF3A EIF3K EIF4G2 ELF1 ELL2 ELOB ELOC ELOVL5 ELP1 EMILIN2 EMP3 ENPP3 ENTPD1 EP300 EPAS1 EPB41 EPC1 EPM2AIP1 EPS15 ERBIN ERN1 ERO1A ESYT1 ESYT2 ETNK1 ETS1 ETS2 ETV6 EVI2A EVI2B EVL EXOC1 EZR FAM107B FAM110A FAM111A FAM117A FAM13B FAM32A FAM76B FAM8A1 FAM91A1 FBXL20 FBXL3 FBXL5 FBXO11 FBXO7 FBXW11 FBXW2 FCER1A FCER1G FCGR1A FCGR2A FCGR2B FCGR3A FCGR3B FCGRT FCHSD2 FCMR FCN1 FDFT1 FFAR2 FGD3 FGFBP2 FGL2 FGR FHIP2A FHL3 FIBP FLI1 FLNA FLOT2 FNBP1 FNBP1L FNBP4 FOSB FOSL2 FOXJ3 FOXN2 FOXN3 FOXO3 FOXP1 FPR1 FPR2 FRAT2 FRG1 FRY FRYL FTH1 FTL FURIN FXR1 FXYD5 FYB1 FYN FYRD1 FYTTD1 G0S2 G3BP2 G6PD GAB2 GAB3 GABARAPL2 GADD45B GALC GALNT1 GALNT7 GANAB GAPT GATA2 GATAD1 GBP1 GBP2 GBP4 GBP5 GCA GCC2 GCSAML GDE1 GDPD5 GGNBP2 GIGYF2 GIMAP1 GIMAP2 GIMAP4 GIMAP7 GIMAP8 GK GK5 GLG1 GLIPR1 GLIPR2 GLRX GLT1D1 GMCL1 GNAI2 GNAI3 GNAQ GNAS GNB1 GNB2 GNG2 GNG5 GNLY GOLGA4 GOLGB1 GOLM2 GOLPH3 GPAT3 GPATCH2L GPBP1 GPCPD1 GPI GPR183 GPR34 GPSM3 GPX1 GRINA GRK2 GRK6 GRN GRPEL1 GSAP GSE1 GSR GSTO1 GSTP1 GZMA GZMB GZMH GZMM H1-0 H1-2 H1-4 H3-3A H4C3 HAX1 HBA1 HBA2 HBB HBP1 HCK HCLS1 HCST HDC HEATR5A HEATR5B HECTD1 HECTD4 HELB HELZ HERC1 HERC2 HERPUD1 HERPUD2 HEXIM1 HGF HIGD2A HIP1 HIPK2 HIPK3 HK3 HLA-A HLA-DMA HLA-DMB HLA-DPA1 HLA-DPB1 HLA-DQA1 HLA-DQA2 HLA-DQB1 HLA-DRA HLA-DRB1 HLA-F HLX HMGA1 HMGB1 HMGB2 HMOX1 HNRNPD HNRNPH1 HNRNPR HNRNPU HNRNPUL1 HNRNPUL2 HOOK3 HP1BP3 HPGD HRH2 HSD17B4 HSDL2 HSH2D HSP90AA1 HSP90B1 HSPA8 HSPE1 HVCN1 IBTK ICAM1 ICAM3 ICE1 IDH3G IDS IER2 IER3 IER5 IFI16 IFI27L2 IFI44 IFI44L IFI6 IFIH1 IFIT1 IFIT2 IFIT3 IFITM1 IFITM2 IFITM3 IFNAR1 IFRD1 IGF2R IGSF6 IKBIP IKBKB IKZF1 IKZF2 IKZF3 IL10RA IL13RA1 IL16 IL17RA IL18R1 IL1B IL1R2 IL1RN IL2RG IL32 IL3RA IL4 IL4R IL5RA IL7R ILRUN IMPA2 IMPACT IMPDH1 INPP5A INPPL1 IQGAP2 IRAG2 IRAK4 IRF1 IRF2 IRF2BP2 IRF3 IRS2 ISG15 ISG20 IST1 ITGA2B ITGAM ITGAX ITGB1 ITGB2 ITGB7 ITGB8 ITM2A ITM2C ITPR2 ITPRID2 ITSN2 IVNS1ABP JAK1 JAK2 JAK3 JAML JARID2 JAZF1 JMJD1C JPT1 JUN JUNB JUND KANSL1 KCNE3 KCNJ15 KCTD12 KCTD20 KDM3A KDM5A KDM5B KDM6B KDM7A KIAA0232 KIF21B KIF3A KIF5B KLF10 KLF2 KLF3 KLF5 KLF6 KLF7 KLHDC2 KLHL24 KLRD1 KMT2A KMT2C KMT2E KPNA4 KTN1 LAIR1 LAMP2 LAMTOR1 LAP3 LAPTM4A LAT2 LBH LCK LCOR LCP1 LDLR LENG8 LEPROT LFNG LGALS2 LGALS3 LGALS8 LILRA1 LILRA2 LILRA5 LILRA6 LILRB1 LILRB2 LILRB3 LIMD2 LIMK2 LIMS1 LIN7A LITAF LMBR1L LMBRD1 LMBRD2 LMNA LMNB1 LMO4 LNPEP LPAR6 LPCAT2 LPGAT1 LRP10 LRRC25 LRRFIP2 LRRK2 LSM10 LSM14A LSM6 LSP1 LST1 LTA4H LTB LTN1 LUC7L LUC7L3 LY6E LY86 LY96 LYAR LYL1 LYN LYRM1 LYSMD2 LYSMD3 LYST LYZ M6PR MACF1 MACO1 MADD MAF MAFB MAFF MAN1A1 MANF MAP1LC3B MAP3K1 MAP3K5 MAP3K7 MAP3K8 MAP4K5 MAPK14 MAPKAPK3 MARCKS MARK3 MAST3 MAX MBNL1 MBOAT2 MCUB MDM4 MDN1 MECP2 MED13 MED13L MED25 MEF2C MEF2D MEFV MEGF9 METTL9 MEX3C MGA MGAM MGST3 MIA3 MICAL1 MICOS13 MIDN MILR1 MIS18BP1 MKNK2 MLLT3 MME MMP25 MNDA MOB3A MORC3 MPEG1 MPHOSPH8 MPPE1 MRPL33 MRPL42 MRPL51 MRPS7 MS4A2 MS4A3 MS4A7 MSI2 MSL1 MSRB1 MT-ATP6 MT-ATP8 MT-CO1 MT-CO3 MT-CYB MT-ND1 MT-ND2 MT-ND5 MT2A MTDH MTF2 MTMR10 MTPN MTREX MTURN MVP MX1 MX2 MXD1 MXD4 MYB MYCBP2 MYD88 MYH9 MYL6 MYLIP MYO15B MYO1G MYO9B N4BP1 N4BP2L1 N4BP2L2 NAAA NADK NAGK NAMPT NAP1L1 NAP1L4 NAPA NARF NBDY NBN NCF2 NCOA4 NCOR1 NCOR2 NDRG1 NDUFA12 NDUFB1 NDUFB11 NDUFB2 NDUFB3 NDUFB6 NDUFS1 NEDD9 NEK7 NEMF NFAM1 NFAT5 NFATC2IP NFATC3 NFE2 NFIL3 NFKBIA NFKBIZ NHERF1 NHP2 NHSL2 NIBAN1 NIN NINJ1 NIPBL NKG7 NKTR NLK NLRC3 NLRP1 NLRP12 NLRP3 NMI NONO NOP10 NOP56 NPAT NPEPPS NPL NPTN NR3C1 NRAS NRBF2 NRBP1 NSD1 NSD3 NT5C NT5C3A NTRK1 NUCB2 NUDT16 NUDT3 NUFIP2 NUMA1 NUP214 NUP50 NUP54 NXF1 OAS1 OAS2 OAZ2 OGA OGT OOEP ORAI1 OSBPL11 OSBPL1A OSBPL2 OSBPL3 OSBPL8 OSCAR OSER1 OSGIN2 OSM OXR1 P2RX1 P2RY10 P2RY13 P2RY8 P4HB PACSIN2 PADI4 PAFAH1B1 PAG1 PAIP1 PAIP2 PAK1 PAK2 PALLD PAN3 PAPOLA PAPSS1 PARK7 PARP14 PARP4 PARVG PAXX PBRM1 PBXIP1 PCBP1 PCF11 PCGF5 PCM1 PCMTD1 PCNP PCNX1 PCYT1A PDCD4 PDE4B PDIA6 PDLIM5 PDZD8 PEBP1 PECAM1 PELI1 PFN1 PGAM1 PGD PGGHG PGLS PGRMC2 PHACTR1 PHACTR2 PHC2 PHF1 PHF3 PHIP PHPT1 PHTF1 PHTF2 PIBF1 PIGX PIH1D1 PIK3CB PIK3R1 PIK3R5 PIKFYVE PILRA PIM1 PIM2 PINK1 PIP4P2 PITPNA PJA2 PKM PLA2G6 PLAAT4 PLAC8 PLAGL1 PLAUR PLBD1 PLCB2 PLD3 PLEK PLEKHA2 PLEKHF2 PLEKHM1 PLEKHO1 PLGRKT PLIN2 PLP2 PLSCR1 PLXNC1 PMAIP1 PNISR PNKD PNN PNPLA2 PNPLA6 PNRC2 POLE4 POLR2A POLR2B POLR2I POLR2J POU2F2 PPA1 PPCDC PPHLN1 PPIA PPIF PPIL4 PPIP5K2 PPM1B PPM1F PPP1R12A PPP1R9B PPP2R2A PPP2R3C PPP2R5A PPP2R5C PPP2R5E PPP4C PPP4R3A PPP6R3 PPT1 PPWD1 PRAM1 PRDM2 PRDX1 PRDX6 PRELID1 PRF1 PRKACA PRKACB PRKCB PRKCD PRKX PRMT2IP PRNP PROK2 PRP4K PRPF40A PRPF8 PRR13 PRRC2C PSAP PSIP1 PSMB1 PSMB2 PSMB3 PSMB8 PSMB9 PSMD1 PSME1 PSME2 PSME4 PSTPIP1 PSTPIP2 PTAFR PTAR1 PTBP1 PTBP3 PTGDR2 PTGS2 PTK2B PTMA PTMS PTP4A1 PTP4A2 PTPN11 PTPN12 PTPN7 PTPRA PTPRC PTPRE PTPRJ PTTG1IP PUM1 PUM2 PURA PURB PYCARD PYHIN1 QKI QPCT R3HDM4 RAB10 RAB11A RAB11FIP1 RAB14 RAB27A RAB29 RAB31 RAB32 RAB37 RAB3D RAB3GAP2 RAB44 RAB4A RAB5IF RAB6A RAB7A RAB8B RABGAP1L RAC1 RAD21 RAD23B RALB RALGAPA2 RAP1A RAPGEF2 RARA RASA3 RASAL3 RASGRP4 RASSF1 RASSF2 RASSF3 RASSF4 RASSF5 RB1CC1 RBBP5 RBM23 RBM25 RBM26 RBM33 RBM39 RBM47 RBM5 RBM7 RBP7 RBPJ RCBTB2 RCOR1 RCOR3 RCSD1 RDH11 REEP5 RERE RESF1 RETN RETREG3 REXO5 RFLNB RFX7 RGS10 RGS18 RGS2 RHBDD2 RHBDF2 RHEX RHOB RHOC RHOH RHOQ RICTOR RIF1 RILPL2 RIN3 RIOK3 RNASE2 RNF10 RNF11 RNF115 RNF125 RNF13 RNF139 RNF149 RNF166 RNF168 RNF19B RNF213 RNF38 RNF44 RNF6 RNH1 RO60 ROCK1 ROCK2 ROMO1 RPF1 RPL10A RPL11 RPL12 RPL13 RPL13A RPL14 RPL15 RPL18 RPL18A RPL19 RPL21 RPL22L1 RPL23 RPL23A RPL27 RPL27A RPL28 RPL30 RPL31 RPL32 RPL34 RPL35 RPL35A RPL36 RPL37 RPL38 RPL39 RPL4 RPL5 RPL6 RPL8 RPLP1 RPLP2 RPN2 RPS12 RPS13 RPS14 RPS15 RPS15A RPS16 RPS18 RPS19 RPS2 RPS21 RPS23 RPS25 RPS26 RPS27 RPS27A RPS28 RPS29 RPS3 RPS5 RPS6KA3 RPS7 RPS8 RPS9 RSF1 RSL1D1 RSRP1 RTF1 RTN4 RUBCNL RUFY1 RUNX1 RUNX3 S100A10 S100A11 S100A12 S100A4 S100A8 S100A9 S1PR1 SAFB SAFB2 SAMD9L SAMHD1 SAMSN1 SARAF SAT1 SATB1 SBDS SBF2 SBNO2 SCAF11 SCAND1 SCCPDH SCFD1 SCGB3A2 SCIMP SCLT1 SCPEP1 SDCBP SDHB SDHD SEC14L1 SEC16A SEC24C SEC61A1 SEC61B SEC63 SECISBP2L SECTM1 SELENOK SELPLG SEMA3C SEMA4A SENP7 SERF2 SERINC1 SERPINA1 SERPINB9 SETD2 SETD5 SF3A3 SF3B1 SFPQ SFT2D1 SFXN1 SGK1 SGK3 SGPP1 SH3BGRL SH3BGRL3 SH3BP5 SH3GLB1 SHISA5 SIGLEC10 SIPA1L1 SIRPA SIRPB1 SKAP2 SKI SKIC3 SLA SLAIN2 SLAMF7 SLC10A3 SLC11A1 SLC15A3 SLC15A4 SLC18A2 SLC24A3 SLC25A36 SLC25A37 SLC25A5 SLC25A6 SLC2A6 SLC31A2 SLC38A1 SLC38A2 SLC39A10 SLC43A2 SLC44A2 SLC45A3 SLC6A6 SLC71A2 SLC7A7 SLC8A1 SLCO3A1 SLFN12 SLMAP SLTM SMAD4 SMAD5 SMAP2 SMARCA2 SMARCC1 SMC3 SMC4 SMC5 SMCHD1 SMCO4 SMCR8 SMDT1 SMG1 SMIM10L1 SMPDL3A SNN SNRNP200 SNRNP27 SNRNP70 SNRPD2 SNRPE SNRPF SNTB1 SNX1 SNX10 SNX14 SNX18 SNX20 SNX3 SNX5 SNX6 SOAT1 SOCS1 SOCS2 SOD1 SOD2 SON SORD SOS2 SOX4 SPART SPCS3 SPECC1 SPEN SPG21 SPI1 SPINT2 SPPL2A SPTAN1 SPTBN1 SPTLC2 SPTY2D1 SQSTM1 SRA1 SREK1 SRI SRP72 SRPK1 SRPK2 SRRM2 SRSF10 SRSF11 SRSF3 SRSF5 SRSF6 SS18L2 SSBP2 SSR3 ST3GAL4 ST3GAL5 ST6GAL1 STAG2 STARD4 STAT1 STAT5B STEAP4 STK17A STK17B STK26 STK38 STK40 STMN1 STMP1 STT3A STT3B STX11 STX4 STX7 STXBP3 STXBP5 SUB1 SULF2 SULT1A1 SUMO3 SUN2 SUPT20H SUSD1 SVIL SWAP70 SYAP1 SYK SYNE2 SYNGR2 SYNRG SYPL1 SYTL1 SYTL3 TACC1 TAF1D TAF7 TAFA2 TAGAP TAOK3 TARS1 TASOR TAX1BP1 TBC1D1 TBC1D14 TBC1D5 TBCA TBK1 TBL1X TBL1XR1 TBXAS1 TCEAL4 TCIRG1 TCN1 TEC TES TESPA1 TET2 TEX30 TFDP1 TFDP2 TFEC TFG TGFBI TGFBR1 THEMIS2 THOC2 THRAP3 THUMPD1 TIAL1 TIMCC TIMP2 TKT TLE3 TLE4 TLN1 TLR1 TLR2 TLR8 TMBIM1 TMBIM6 TMED10 TMED5 TMEM131 TMEM140 TMEM154 TMEM164 TMEM165 TMEM219 TMEM245 TMEM248 TMEM258 TMEM60 TMEM71 TMEM87A TMF1 TMOD3 TMPO TMSB10 TMT1A TMUB2 TMX4 TNFAIP2 TNFAIP3 TNFAIP8 TNFRSF10C TNFRSF14 TNFRSF1A TNFRSF1B TNFSF13B TNIK TNKS2 TNRC18 TNRC6B TOB1 TOM1 TOMM22 TOMM7 TOP1 TOP2B TOR1AIP2 TOX4 TP53INP1 TPD52L2 TPGS2 TPM1 TPM4 TPP2 TPR TPST2 TPT1 TRA2A TRA2B TRAF3IP3 TRANK1 TRAT1 TREM1 TRERF1 TRIB1 TRIM21 TRIM22 TRIM24 TRIM28 TRIM33 TRIM44 TRIP11 TRIP12 TRPM6 TSC22D1 TSC22D3 TSEN34 TSNAX TSPAN14 TSPAN2 TSPO TSPYL1 TTC14 TTC17 TTC3 TTLL7 TUBA1A TUBA1C TUBA4A TUBB4B TUG1 TUT4 TUT7 TXNDC17 TXNIP TXNRD1 TYMP TYROBP TZMP1 U2SURP UBA1 UBA3 UBA52 UBA6 UBA7 UBALD2 UBB UBE2D1 UBE2E3 UBE2H UBE2L6 UBE2N UBE3A UBN1 UBQLN1 UBQLN2 UBR4 UBXN1 UBXN11 UBXN4 UCP2 UFL1 UFM1 UGP2 UHRF2 UIMC1 UNC13D UPF2 UPP1 UQCR10 UQCRFS1 UQCRH USF2 USO1 USP1 USP10 USP15 USP16 USP24 USP33 USP34 USP4 USP47 USP48 USP49 USP53 USP7 USP8 UTRN UXT VAMP5 VAMP7 VAPA VAV1 VAV3 VCAN VCL VCP VCPIP1 VEZF1 VIM VMP1 VNN2 VOPP1 VPS13A VPS13B VPS13C VPS28 VPS36 VPS53 VSIR VTI1A WAC WARS1 WAS WASF2 WDFY3 WDR11 WDR45B WDR48 WDR82 WIPF1 WIPF2 WNK1 WSB1 WWC3 WWP1 XBP1 XIAP XPO1 XPO6 XRN1 YES1 YLPM1 YTHDC1 YTHDF2 YWHAZ ZBTB20 ZBTB44 ZBTB7A ZC2HC1A ZC3H13 ZC3H15 ZC3HAV1 ZDHHC17 ZDHHC18 ZDHHC3 ZEB2 ZFAND3 ZFAND5 ZFAND6 ZFC3H1 ZFP36 ZFP36L1 ZFR ZFYVE16 ZKSCAN1 ZMIZ1 ZMYM2 ZMYND8 ZNF148 ZNF207 ZNF217 ZNF267 ZNF326 ZNF451 ZNF467 ZNF609 ZNF638 ZNF800 ZRANB1 ZRANB2 ZYX

Column: 42003_2024_7289_MOESM4_ESM.xlsx-Fig_1c_2_xls-names
Genes (1987): AAK1 ABCE1 ABHD17A ABHD2 ABHD3 ABHD5 ABI3 ABLIM1 ABTB1 ACAA1 ACADM ACAP2 ACBD3 ACOX1 ACP1 ACP5 ACSL1 ACSL4 ACTB ACTG1 ACTN1 ACTN4 ACTR2 ACTR3 ADA2 ADAM10 ADAM28 ADAM8 ADAR ADCY7 ADD1 ADD3 ADGRE2 ADGRE5 ADGRG3 ADIPOR1 ADISSP ADK ADM AFF3 AGO4 AGPAT5 AGTPBP1 AGTRAP AHCTF1 AIDA AIF1 AIM2 AKAP11 AKAP13 AKIRIN1 AKIRIN2 AKNA ALDH2 ALG13 ALOX5 ALOX5AP ALPK1 ALPL AMBRA1 AMPD2 ANAPC16 ANKRD10 ANKRD11 ANKRD13D ANKRD49 ANP32A ANP32B ANP32E ANPEP ANXA1 ANXA11 ANXA2 ANXA4 ANXA5 ANXA6 AOAH AP1S2 AP5B1 APAF1 APBB1IP APEX1 API5 APLP2 APMAP APOBEC3A APOBEC3C APOBR APOL6 APPL1 APRT AQP9 ARAP1 ARF1 ARF4 ARFGAP3 ARFGEF1 ARFIP1 ARGLU1 ARHGAP15 ARHGAP17 ARHGAP25 ARHGAP26 ARHGAP27 ARHGAP30 ARHGAP5 ARHGAP9 ARHGDIA ARHGDIB ARHGEF1 ARHGEF40 ARID3A ARID4A ARID4B ARID5B ARL14EP ARL4A ARL4C ARPC1B ARPC2 ARPC3 ARPC5 ARPC5L ARRB2 ARRDC3 ASAH1 ASAP1 ASXL1 ATF6 ATG16L2 ATG3 ATIC ATM ATOX1 ATP11B ATP1A1 ATP1B3 ATP5F1A ATP5F1D ATP5MC1 ATP5MC2 ATP5MG ATP5MJ ATP5PO ATP6AP1 ATP6AP2 ATP6V0B ATP6V0D1 ATP6V0E1 ATP6V1A ATP6V1B2 ATP6V1D ATP6V1G1 ATXN7L3B AZI2 B2M B4GALT5 BACH1 BACH2 BAIAP2L1 BANF1 BANK1 BASP1 BAZ1A BAZ2B BBX BCAS4 BCCIP BCL11A BCL2 BCL2A1 BCL3 BCL6 BCL7A BDP1 BEND5 BEST1 BID BIN1 BIN2 BIRC3 BLCAP BLK BLNK BLOC1S2 BLOC1S6 BLTP3B BLVRA BLVRB BNIP3L BOD1L1 BRI3 BRIX1 BSG BST1 BTAF1 BTF3 BTG1 BTG2 BTK BTLA BTN2A2 BTNL8 BUB3 BUD23 BUD31 C11orf21 C11orf58 C12orf57 C12orf75 C16orf54 C19orf38 C1QBP C1orf162 C5AR1 C9orf72 CAB39 CACUL1 CALCOCO2 CALHM6 CALM1 CALM3 CAMK2D CAMK2G CANX CAP1 CAPN2 CAPNS1 CAPZA1 CAPZA2 CAPZB CARD16 CARD19 CARD8 CARS2 CASC3 CASP1 CASP4 CASP8 CAST CBX5 CCDC141 CCDC32 CCDC50 CCDC6 CCDC69 CCDC88A CCDC88B CCL4 CCL5 CCND3 CCNDBP1 CCNL1 CCNY CCR1 CCR7 CCS CCT2 CCT3 CCT4 CCT7 CCT8 CD14 CD180 CD19 CD1C CD2 CD22 CD24 CD247 CD2AP CD300A CD300E CD300LF CD302 CD33 CD36 CD37 CD3D CD3E CD3G CD4 CD40 CD44 CD46 CD48 CD52 CD55 CD58 CD63 CD68 CD69 CD7 CD72 CD74 CD79A CD79B CD81 CD82 CD93 CD99 CDA CDC16 CDC40 CDC42EP3 CDC42SE1 CDCA7L CDK11B CDK14 CDKN2D CEACAM3 CEBPB CEBPD CELF2 CEP63 CEP95 CEPT1 CFAP97 CFD CFL1 CFLAR CFP CGGBP1 CHCHD10 CHCHD3 CHD1 CHD3 CHD9 CHMP1A CHMP2A CHMP3 CHMP7 CHORDC1 CHP1 CHST11 CHST15 CIAO2A CIB1 CIITA CIMAP1B CIRBP CIRSR CISD3 CITED2 CKAP4 CKLF CLEC12A CLEC2B CLEC2D CLEC4E CLEC7A CLIC1 CLIC4 CLIP1 CLK4 CLMB CLTB CLTC CMC1 CMIP CMPK1 CMTM2 CMTM3 CMTM6 CNIH4 CNN2 CNOT7 CNPY3 CNR2 CNTRL COBLL1 COL19A1 COMMD6 COP1 COPE COQ10B CORO1A CORO1C COTL1 COX14 COX17 COX4I1 COX7C CPD CPEB4 CPNE5 CPPED1 CPQ CPVL CR1 CREB5 CREBBP CREBRF CREG1 CRTAP CSF1R CSF2RA CSF2RB CSF3R CSGALNACT2 CSNK1D CSNK1G2 CSNK1G3 CSRNP1 CST3 CST7 CSTA CSTB CTBP2 CTBS CTDSP1 CTDSP2 CTSA CTSB CTSC CTSD CTSH CTSS CTSW CUTA CUX1 CWC25 CWF19L2 CX3CR1 CXCL16 CXCL8 CXCR1 CXCR2 CXCR5 CXXC5 CYB561A3 CYB5A CYB5R4 CYBA CYBB CYCS CYP4F3 CYRIA CYRIB CYSLTR1 CYSTM1 CYTH4 CYTIP DAP DAPP1 DARS1 DAZAP2 DCK DCTPP1 DDAH2 DDIT3 DDIT4 DDT DDX18 DDX24 DDX27 DDX39A DDX3X DDX60L DEDD2 DEF6 DEGS1 DENND10 DENND3 DENND4A DENND5A DENR DGAT2 DGKD DGKZ DHRS7 DIAPH1 DICER1 DMAC1 DMTF1 DMXL1 DMXL2 DNAJA1 DNAJB1 DNAJB6 DNAJC10 DNAJC15 DNAJC19 DNAJC3 DNM2 DNPH1 DNTTIP1 DOCK2 DOCK5 DOCK8 DOK2 DOK3 DPEP2 DPYD DRAM2 DRAP1 DSTN DUSP1 DUSP2 DUSP22 DUSP23 DUSP6 DUT DYNC1LI1 DYNLL1 DYNLT1 DYSF E2F5 EAF2 EBAG9 EBF1 ECE1 EEF1A1 EEF1B2 EEF1D EEF2 EFHD2 EGLN1 EGR1 EHBP1L1 EHD1 EIF1 EIF1B EIF2AK2 EIF3D EIF3E EIF3F EIF3H EIF3K EIF4A2 EIF4B EIF4E2 EIF4E3 EIF4EBP2 EIF5 ELF2 ELK4 ELOB EMILIN2 EML4 EMP3 ENO1 ENTPD1 EP300 EPRS1 ERAP2 ERBIN ERGIC1 ERH ERP29 ESF1 ETF1 ETS1 ETS2 ETV6 EVI2A EVI2B EXOSC8 EZR FAABTP FAM120A FAM162A FAM177A1 FAM3C FAM89B FAM8A1 FAR1 FAS FAU FBL FBRS FBXL5 FBXO33 FBXW7 FCER1G FCER2 FCGR1A FCGR2A FCGR2B FCGR3A FCGR3B FCGRT FCHSD2 FCMR FCN1 FCRL1 FCRL2 FCRL3 FCRLA FDFT1 FERMT3 FES FFAR2 FGD2 FGD3 FGFBP2 FGL2 FGR FKBP15 FKBP1A FKBP3 FKBP5 FKBP8 FLII FLNA FLOT1 FLOT2 FMNL1 FNBP4 FNDC3B FOS FOSB FOSL2 FOXO3 FOXP1 FPR1 FPR2 FRAT2 FTH1 FTL FUBP1 FURIN FYB1 FYN G0S2 G3BP1 G6PD GAA GAB2 GABARAPL1 GADD45B GADD45GIP1 GAPDH GAPT GAS7 GATAD2A GBP1 GBP2 GBP5 GCA GDI2 GGA2 GIMAP1 GIMAP2 GIMAP4 GIMAP6 GIMAP7 GIMAP8 GK GLIPR1 GLIPR2 GLO1 GLRX GLT1D1 GLUL GMFG GMIP GNA13 GNAI2 GNAI3 GNAQ GNAS GNB1 GNB2 GNG2 GNG7 GNL3 GNLY GNS GOLGA2 GOLGA7 GOLGA8A GOLGA8B GOLGB1 GPATCH11 GPCPD1 GPR174 GPR18 GPR183 GPR65 GPSM3 GPX1 GRAMD1A GRINA GRK2 GRK3 GRN GSAP GSK3B GSN GSPT1 GSTK1 GSTO1 GSTP1 GTF2I GTF3A GUCD1 GUK1 GZMA GZMB GZMH GZMM H1-2 H1-3 H1-4 H3-3A H3-3B H4C3 HACD4 HAUS1 HBA1 HBA2 HBB HBP1 HCAR3 HCK HCLS1 HCST HDAC1 HDAC9 HEBP2 HECA HECTD1 HEXB HHEX HIF1A HINT1 HIPK1 HIPK3 HK3 HLA-A HLA-B HLA-C HLA-DMA HLA-DMB HLA-DOA HLA-DOB HLA-DPA1 HLA-DPB1 HLA-DQA1 HLA-DQA2 HLA-DQB1 HLA-DRA HLA-DRB1 HLA-E HLA-F HM13 HMGA1 HMGB2 HMGN1 HMOX1 HNRNPA1 HNRNPA2B1 HNRNPA3 HNRNPD HNRNPDL HNRNPH1 HNRNPH2 HNRNPR HRH2 HSBP1 HSD17B11 HSH2D HSP90AB1 HSPA1A HSPA4 HSPA5 HSPD1 HSPE1 HSPH1 HVCN1 HYCC2 ICAM1 ICAM3 ICE1 ICE2 ID2 ID3 IDI1 IDS IER2 IER3 IFI35 IFI44 IFI6 IFIT1 IFIT2 IFIT3 IFITM1 IFITM2 IFITM3 IFNGR1 IFNGR2 IFRD1 IFT57 IGF2R IGSF6 IK IKBIP IKZF3 IL10RA IL13RA1 IL17RA IL1B IL1R2 IL1RN IL32 IL4R IL6R IL6ST IL7R ILF3 IMP3 IMP4 IMPA2 IMPDH1 IMPDH2 IQGAP1 IQGAP2 IQSEC1 IRAK3 IRF1 IRF2BP2 IRF7 IRF8 IRS2 ISCU ISG15 ISG20 ITGA4 ITGA5 ITGAE ITGAL ITGAM ITGAX ITGB2 ITM2B ITM2C ITPK1 ITPRIP IVNS1ABP JAK1 JAK2 JAK3 JAML JARID2 JCHAIN JMJD1C JMJD6 JPT1 JUN JUNB KAT6A KCNAB2 KCNE3 KCNJ15 KCTD12 KDM1B KDM2A KDM6B KIAA0040 KIAA0232 KIAA0319L KIDINS220 KIF20B KLF10 KLF3 KLF4 KLF6 KLRD1 KMT2A KPNB1 KRI1 KRR1 KRT10 KTN1 LACTB LAMP1 LAMP2 LAMTOR1 LAMTOR3 LAMTOR4 LAP3 LAPTM4A LAPTM5 LARS1 LASP1 LBH LBR LCK LCP1 LCP2 LDHA LEPROT LEPROTL1 LGALS1 LGALS2 LGALS3 LHPP LILRA1 LILRA2 LILRA5 LILRA6 LILRB2 LILRB3 LIMD2 LIMK2 LIMS1 LITAF LMAN2 LMNB1 LMO2 LPAR6 LPCAT2 LPIN2 LRP1 LRP10 LRPAP1 LRPPRC LRRC25 LRRFIP1 LRRK2 LSM10 LSM2 LSM5 LSM7 LSM8 LSP1 LST1 LTB LTBR LUC7L LUC7L3 LY86 LY9 LY96 LYAR LYL1 LYN LYPLAL1 LYST LYZ MACF1 MACROH2A1 MAFB MALT1 MAN1A1 MAP1LC3B MAP2K3 MAP3K11 MAP3K2 MAP3K3 MAP3K5 MAP4K1 MAP4K4 MAP7D1 MAPK1 MAPK14 MAPKAPK2 MAPKAPK3 MAPRE1 MARCKS MARK2 MAST3 MAT2B MBD2 MBD4 MBD6 MBNL3 MBOAT7 MBP MCL1 MCM3 MCTP2 MCUB MDH1 MDM4 MEAF6 MED13L MED15 MED25 MEF2A MEF2C MEF2D MEFV MEGF9 METTL5 METTL8 METTL9 MFSD1 MGAM MGAT1 MGAT4A MGME1 MICOS13 MID1IP1 MIDN MIER1 MIS18BP1 MITD1 MKLN1 MKNK1 MKNK2 MKRN1 MLF2 MLKL MME MMP25 MNDA MOB3A MORF4L2 MOSPD2 MPEG1 MPLKIP MPP1 MPPE1 MRPL42 MRPL52 MRPS18B MRPS21 MRPS26 MRPS31 MS4A1 MS4A6A MS4A7 MSL1 MSN MSRB1 MSRB2 MT-ATP6 MT-ATP8 MT-CO1 MT-CO2 MT-CO3 MT-CYB MT-ND1 MT-ND2 MT-ND3 MT-ND4 MT-ND4L MT-ND5 MT-ND6 MT2A MTDH MTPN MTRFR MTSS1 MVP MX1 MX2 MXD1 MYADM MYC MYCBP2 MYD88 MYH9 MYL12A MYL12B MYL6 MYLIP MYO1F MYO5A MYO9B MZB1 MZT2A MZT2B N4BP1 NABP1 NACA NADK NAGA NAGK NAMPT NAP1L1 NAPA NARF NASP NBDY NBEAL1 NBEAL2 NBN NBR1 NCBP2 NCF1 NCF2 NCF4 NCOA1 NCOA2 NCOA3 NCOA4 NCOR2 NCR3 NCSTN NDEL1 NDFIP1 NDUFAF4 NDUFAF8 NDUFB1 NDUFB11 NDUFB6 NEDD9 NELFCD NFAM1 NFE2 NFE2L2 NFIL3 NFKBIA NFKBIZ NFU1 NFX1 NHERF1 NHP2 NHSL2 NIBAN1 NIBAN3 NICOL1 NIFK NIN NINJ1 NIPA2 NIPBL NKG7 NLRP1 NMI NOC3L NOL7 NOL8 NOP10 NOP53 NOP56 NOP58 NOSIP NOTCH1 NOTCH2 NPAT NPC2 NPEPPS NPL NPM1 NPTN NQO2 NR3C1 NRBF2 NRBP1 NRDC NRGN NSA2 NSD3 NSMCE3 NT5C NT5C2 NUCB1 NUCB2 NUCKS1 NUCLEOLIN NUDCD2 NUDT16 NUMB NUP214 NUP50 NUP88 OAZ2 OCIAD1 OCIAD2 ODC1 OFD1 OGFRL1 OOEP OPN3 ORMDL1 OS9 OSBPL10 OSBPL2 OSBPL8 OSCAR OSER1 OSGEP OST4 OSTF1 P2RX1 P2RX5 P2RY10 P2RY13 P4HB PABPC1 PACSIN2 PADI4 PAIP2 PAK1 PAK2 PARP1 PARP15 PARP8 PARP9 PAX5 PAXX PBXIP1 PCBP1 PCDH9 PCGF5 PCM1 PCNP PCNX1 PDE3B PDE7A PDLIM1 PDLIM7 PDS5A PDXK PEBP1 PECAM1 PELI1 PFDN5 PFN1 PGAM1 PGD PGGHG PGK1 PHACTR1 PHC2 PHC3 PHF12 PHF14 PHF20L1 PHF21A PHF6 PHTF2 PIAS1 PICALM PIK3CD PIK3R1 PIK3R5 PIKFYVE PILRA PIM1 PIM3 PIP4P2 PISD PITPNA PITPNB PJA2 PKIG PKM PKN2 PLAAT4 PLAC8 PLAUR PLBD1 PLCB2 PLD3 PLD4 PLEK PLEKHA2 PLEKHB2 PLEKHF2 PLEKHG1 PLIN3 PLK3 PLPP5 PLSCR1 PLXDC2 PLXNB2 PLXNC1 PNISR PNN PNOC PNPLA2 PNRC1 PNRC2 POLR1D POLR1F POLR2A POU2AF1 POU2F2 PPCDC PPDPF PPFIA1 PPHLN1 PPIA PPIF PPM1F PPM1K PPP1CC PPP1R11 PPP1R12A PPP1R14A PPP1R15A PPP1R15B PPP1R18 PPP1R3B PPP2R5A PPP2R5C PPP3CC PPP4C PPP4R1 PPP4R2 PPT1 PRAM1 PRCP PRDM2 PRDX5 PRELID1 PREX1 PRF1 PRKACA PRKACB PRKAR1A PRKCB PRKCD PRKD2 PRKD3 PRMT1 PRMT2 PRMT2IP PROK2 PRP4K PRPF39 PRRC2B PSAP PSEN1 PSMB3 PSMC6 PSME2 PSTPIP1 PSTPIP2 PTAFR PTBP3 PTCD3 PTEN PTGER4 PTGS2 PTMA PTP4A1 PTPN1 PTPN12 PTPRC PTPRE PTPRJ PTTG1IP PWP1 PXK PXN PYCARD PYGL PYHIN1 QKI QPCT QRSL1 R3HDM4 RAB10 RAB11FIP1 RAB18 RAB1A RAB1B RAB21 RAB27A RAB29 RAB2A RAB30 RAB31 RAB32 RAB3D RAB5A RAB5B RAB5C RAB5IF RAB7A RAB8B RABEP1 RABGAP1L RAC1 RACK1 RAD17 RAD23B RAF1 RALB RALBP1 RALGPS2 RALY RAN RANGRF RAP1A RAP1B RAP2B RARA RASGRP2 RASGRP3 RASGRP4 RASSF2 RASSF3 RASSF4 RASSF5 RB1 RB1CC1 RBBP7 RBIS RBL2 RBM17 RBM23 RBM26 RBM38 RBM47 RBM6 RBMS1 RBMX RBP7 RBPJ RCBTB2 RCN2 RCOR1 RECQL REL RESF1 RETN RFLNB RFX5 RGL2 RGS10 RGS14 RGS18 RGS19 RGS2 RHBDF2 RHOA RHOB RHOC RHOG RHOH RHOT1 RICTOR RIGI RILPL2 RINL RIPOR2 RIT1 RNASEH2B RNF10 RNF11 RNF13 RNF130 RNF149 RNF166 RNF167 RNF19B RNF213 RNF24 RNPEP RNPEPL1 ROCK1 RPA3 RPAIN RPL10 RPL10A RPL11 RPL12 RPL13 RPL13A RPL14 RPL15 RPL18 RPL18A RPL19 RPL21 RPL22 RPL22L1 RPL23 RPL23A RPL24 RPL26 RPL27 RPL27A RPL28 RPL29 RPL3 RPL30 RPL31 RPL32 RPL34 RPL35 RPL35A RPL36 RPL37 RPL37A RPL38 RPL39 RPL4 RPL41 RPL5 RPL6 RPL7 RPL7A RPL7L1 RPL8 RPL9 RPLP0 RPLP1 RPLP2 RPN1 RPS10 RPS11 RPS12 RPS13 RPS14 RPS15 RPS15A RPS16 RPS17 RPS18 RPS19 RPS2 RPS20 RPS21 RPS23 RPS24 RPS25 RPS26 RPS27 RPS27A RPS28 RPS29 RPS3 RPS3A RPS4X RPS4Y1 RPS5 RPS6 RPS6KA1 RPS6KA3 RPS7 RPS8 RPS9 RPSA RRBP1 RSL1D1 RSL24D1 RSRC2 RTF2 RTN3 RTN4 RTRAF RUNX3 RXRA RYBP S100A10 S100A11 S100A12 S100A4 S100A6 S100A8 S100A9 S100P SAMD9L SAMHD1 SAMSN1 SARAF SASH3 SAT1 SAV1 SBF2 SBNO2 SCIMP SCLT1 SDAD1 SDCBP SDF2 SDHAF3 SDR39U1 SEC14L1 SEC62 SECTM1 SEL1L SEL1L3 SELENOF SELENOH SELENOK SELL SELPLG SEMA4A SEMA4B SEMA4D SEPTIN7 SERBP1 SERINC1 SERINC3 SERP1 SERPINA1 SERPINB1 SERPINB6 SESN3 SET SETDB2 SFT2D2 SGK1 SH2B3 SH2D3C SH3BGRL3 SH3BP2 SH3BP5 SH3GLB1 SH3KBP1 SHISA5 SHKBP1 SHMT2 SHTN1 SIGIRR SIK3 SINHCAF SIPA1 SIRPA SIRPB1 SIT1 SKAP2 SKIC3 SLA SLAMF6 SLAMF7 SLC11A1 SLC12A6 SLC15A3 SLC15A4 SLC16A3 SLC20A1 SLC25A37 SLC25A5 SLC25A6 SLC2A3 SLC31A2 SLC38A1 SLC3A2 SLC43A2 SLC44A2 SLC50A1 SLC6A6 SLC71A2 SLC7A7 SLC8A1 SLCO3A1 SLFN5 SLK SMAP2 SMARCB1 SMC6 SMCHD1 SMCO4 SMDT1 SMIM14 SNRK SNRNP25 SNRNP27 SNRPD1 SNRPD2 SNRPD3 SNRPF SNU13 SNX10 SNX18 SNX2 SNX22 SNX27 SNX29 SNX3 SNX5 SOD1 SOD2 SORL1 SOS2 SP140 SP140L SP3 SPAG9 SPCS2 SPG21 SPI1 SPIB SPINT2 SPN SPTBN1 SPTY2D1 SQOR SQSTM1 SRA1 SRGN SRM SRP72 SRPK1 SRPK2 SRSF1 SRSF10 SRSF3 SRSF6 SRSF7 SRSF8 SSB SSBP1 SSH2 ST13 ST3GAL5 ST6GAL1 ST8SIA4 STAG2 STAP1 STAT1 STAT3 STAT5B STAT6 STEAP4 STIM2 STING1 STK10 STK17A STK17B STK24 STK38 STK4 STK40 STOM STRBP STX10 STX11 STX3 STX7 STXBP2 STXBP3 SULF2 SULT1A1 SUMO2 SUN2 SUPT16H SUSD6 SUZ12 SVIL SWAP70 SYAP1 SYNE1 SYNE2 SYNGR2 SYNRG SYPL1 SYTL3 SYVN1 TAB2 TACC1 TACC3 TAF15 TAF1D TAGLN2 TALDO1 TAOK3 TAP1 TAPBP TASOR TAX1BP1 TBC1D14 TBC1D5 TBC1D9 TBCA TBL1X TBXAS1 TCEA1 TCERG1 TCF4 TCIRG1 TCL1A TDP2 TET2 TFAM TGFB1 TGFBI THAP5 THEMIS2 THOC2 TIA1 TIFA TIMP1 TIMP2 TKT TLE3 TLE4 TLE5 TLK1 TLN1 TLR1 TLR10 TLR2 TLR4 TLR8 TM9SF2 TMA16 TMBIM6 TMEM120A TMEM127 TMEM134 TMEM14B TMEM154 TMEM156 TMEM167A TMEM167B TMEM243 TMEM256 TMEM50A TMEM59 TMEM71 TMPO TMSB10 TMSB4X TMT1A TMX4 TNFAIP2 TNFAIP3 TNFAIP8 TNFRSF10C TNFRSF13B TNFRSF13C TNFRSF1A TNFRSF1B TNFSF10 TNFSF13B TNIP1 TNRC6A TOB1 TOM1 TOMM20 TOMM7 TOP1 TOPORS TPD52 TPD52L2 TPI1 TPM3 TPM4 TPR TPST2 TRA2B TRABD TRAF5 TREM1 TRIB1 TRIB2 TRIM25 TRIM8 TRIO TRIOBP TRMT10C TRMT112 TRMT13 TRPC4AP TRPM7 TSC22D4 TSEN34 TSPAN13 TSPAN14 TSPAN3 TSPO TSTD1 TTC14 TTC3 TTN TUBA1A TUBA1B TUBA4A TUBB4B TUT4 TUT7 TXN TXNDC17 TXNRD1 TYK2 TYMP TYROBP TZMP1 U2SURP UBA1 UBA2 UBA52 UBALD2 UBAP1 UBB UBC UBE2B UBE2D1 UBE2D3 UBE2G2 UBE2I UBE2N UBE2R2 UBN1 UBR2 UBTF UBXN1 UBXN2B UCP2 UFL1 UFM1 UGCG UHRF2 UNC13D UPF3A UPP1 UQCRH USB1 USP10 USP12 USP15 USP24 USP28 USP3 USP32 USP4 USP6NL UTP6 UVRAG UXT VAMP3 VAMP5 VAPA VASP VAV1 VCAN VCL VHL VIM VMP1 VNN2 VPREB3 VPS13C VRK2 VSIR WAC WARS1 WAS WASHC4 WBP2 WDFY3 WDFY4 WDR1 WDR11 WDR26 WDR43 WIPF1 WNK1 WSB1 XBP1 XPA XPO1 XPO6 XRN2 YBX1 YBX3 YIPF3 YME1L1 YPEL3 YPEL5 ZBED11 ZBED5 ZBTB24 ZCCHC10 ZCCHC7 ZCRB1 ZDHHC18 ZDHHC7 ZEB2 ZFAND3 ZFAND5 ZFP36 ZFP36L1 ZFP36L2 ZFYVE16 ZMIZ1 ZNF106 ZNF107 ZNF146 ZNF22 ZNF276 ZNF281 ZNF385A ZNF394 ZNF451 ZNF467 ZNF581 ZNF644 ZNF706 ZNF770 ZNF92 ZNFX1 ZRANB2 ZSWIM6 ZYX
